Paper: PMC13504230
Source: Rummagene, which extracts columns of genes from supplementary tables. Genes are given as human symbols even where the study used another organism, and not in the table's order.

Column: v1.xml-TABLE_3-Gene_name
Genes (7): EMC6 LLGL1 PACS1 PRDM14 UGT2A1 WFDC2 ZFX

Column: EVA-19-e70312-s006.xlsx-RH-Preferred_name
Genes (60): ABCF2 ABCG4 ADPRS BPTF BTBD1 C1QTNF3 CEP152 CHMP3 CRYAB CUL4A DCAF6 DUS3L EIF2A FBXW7 FUT8 GARNL3 GPC4 GRIA2 GUSB HSDL1 KCNH7 LAS1L LLGL1 MACROH2A1 MAD1L1 MEAK7 MGAT4C MRPS30 MTX2 NAIF1 NCAPH NEDD8 NPDC1 OPN4 PARN PHB1 PKD2 PKMYT1 POMGNT1 PRDM14 PRIM1 QKI RABL2B RBMX2 SH3RF2 SNRPC SSB SUFU SUPT7L TADA3 TAF12 THAP12 TRAPPC10 UBE2N UBE3D UGT2A1 USP24 VDAC2 WIF1 ZFX

Column: EVA-19-e70312-s006.xlsx-BMK-Preferred_name
Genes (38): ASMTL BLTP1 CA10 CD151 CDC20 CEP89 DHRS7 DNAI2 DPM1 EIF2S1 GLRB LBX1 LRRC4C LRSAM1 LTAP1 MPI MRPS23 MTFMT NPAS4 PACS1 PCK1 PLK1 RPS13 RPS6KB2 RRN3 SLC26A2 ST7 STUB1 SUPT7L SYVN1 TAMM41 TK2 UBE2Z UGT2A1 USP8 WFDC2 WNT11 ZC4H2

Column: EVA-19-e70312-s006.xlsx-KH-Preferred_name
Genes (53): ADPRS BAP1 BRI3 BTBD1 BTD C1GALT1 CASD1 CELF2 CHTF18 CORO7 COX6B1 CTPS1 CTSF CUBN DAP3 DHRS7 DNAI1 DNAJA3 FAM120A FAU FPGS GEMIN2 GPR150 INTS14 KLHDC3 LAMB1 LLGL1 NAA10 NSMAF OPN4 PA2G4 PARP3 POMT2 PPP2R3A PRDM14 PRPF4 PTCHD3 RABL6 RIOK2 RNF146 SLC22A12 SLC22A3 SLC5A6 SLCO4A1 SMPDL3B THAP12 TMED2 TMEM267 TTBK2 UBE3D VWA2 WDR81 ZFX

Column: EVA-19-e70312-s006.xlsx-TA-Preferred_name
Genes (67): ACTB BAP1 BPTF CACNA1G CBX1 CC2D2A CCKAR CD151 CEP78 CEP83 CLCA1 CLCA2 CTNNAL1 DEPDC1B DGCR6 DHRS7 DNPH1 EEPD1 EIF3I FAAH2 FAM13A FOXN3 GABRA4 HCFC2 HMGXB4 KCTD16 KLHDC4 LOXL4 MCOLN2 MRPS30 NDC80 NKX1-1 OPN4 PACS1 PARL PKMYT1 POMGNT1 PPP2R3A PRDM11 PREB PUS7 RBL1 RIT1 RO60 RPAP2 RPS21 RREB1 RTCA SF3B5 SH3RF3 SLC26A2 SLC37A1 SMO SPAST TDRKH TK2 TNNT2 TPX2 TRHR TRIM23 UBC UGT2A1 VAC14 VDAC2 WFDC2 XRCC5 ZNF236

Column: EVA-19-e70312-s006.xlsx-SIS-Preferred_name
Genes (49): AAMP ABI2 ABR ACTB ATAT1 BBOX1 CDC20 CDK9 CIAO3 CNTNAP1 DDX18 DHODH DUS3L FBXW7 GATA3 GLRA3 GLRB H1-8 INTU KLHL3 LHFPL7 MACROH2A1 METTL9 MTCL3 NFYB NRBP1 NUP153 NUP54 OPLAH OPN4 PELO PEX10 PNN POC1A POMGNT1 POPDC3 PRPF39 RPE65 RPS25 SLC35G1 TAMM41 TBC1D2 TLR8 TSR3 UGT2A1 VPS53 ZNF516 ZSWIM3 ZSWIM6

Column: EVA-19-e70312-s006.xlsx-CP-Preferred_name
Genes (53): A2ML1 AAR2 ABCC10 ACYP1 ADSS2 AJM1 ANKRD44 APBB2 APOD BLTP1 CACNA2D4 CDC20 COX7C DHX15 DHX35 DIPK2A DNAJB5 FAM20B FAU GCN1 GLRB GNAQ IFT122 IFT38 KLHL20 LLGL1 MTAP NDUFAF3 NTNG2 PACS1 PLOD1 POSTN PRDM11 PRDM14 PSAT1 PSME4 RO60 RTCA SEC22B SNX25 ST7 SVEP1 TLK2 TNRC6C TPX2 TRAPPC5 UGT2A1 VAC14 VPS37A WDR81 WFDC2 ZFX ZMYND11

Column: EVA-19-e70312-s010.xlsx-TA-Preferred_name
Genes (1813): A2M A2ML1 A4GNT AADAT AAGAB AAR2 AASDH ABCB6 ABCB7 ABCC2 ABCC3 ABCF3 ABHD12B ABHD14B ABHD17B ABHD8 ABITRAM ABRAXAS2 ABTB2 ACACA ACADL ACADVL ACAP2 ACBD5 ACCSL ACER2 ACIN1 ACO2 ACOT2 ACOT9 ACOX2 ACSL4 ACSM3 ACSS1 ACTB ACTC1 ACTG1 ACTG2 ACTL6A ACTMAP ACVR2A ADAMTS9 ADCK1 ADCK2 ADCK5 ADCY5 ADCY8 ADGRD1 ADGRG2 ADGRL1 ADI1 ADISSP AFG2A AGAP3 AGO3 AGXT AHCYL1 AHI1 AHR AHSA1 AIFM1 AIMP1 AK1 AK2 AKAP1 AKAP17A AKAP9 AKR1A1 AKTIP ALAD ALAS1 ALDH3A2 ALG1 ALG11 ALG5 ALK ALKBH7 ALKBH8 ALPL ALS2 AMD1 AMDHD2 AMMECR1L AMPH AMY2A ANAPC2 ANGEL1 ANGPTL1 ANK2 ANKDD1A ANKFN1 ANKS3 ANKZF1 ANLN APBB2 APMAP APOD APPBP2 AQP3 AQR ARB2A ARF1 ARF4 ARFGAP2 ARG2 ARHGAP1 ARHGAP11A ARHGAP32 ARHGAP9 ARID2 ARIH1 ARL1 ARL13B ARL4C ARMH3 ARNT ARPC1A ARRB1 ARSA ARX ASAH2 ASCC2 ASCL1 ASGR1 ASH2L ASIC5 ASXL2 ATF1 ATF2 ATG13 ATG7 ATM ATOH8 ATP10B ATP13A2 ATP1A1 ATP1B1 ATP2A2 ATP2C1 ATP5F1C ATP5MF ATP5PB ATP5PD ATP6V1B2 ATP6V1C2 ATP8A1 ATP8B2 ATRN ATXN2 ATXN3 AURKA AXIN1 B3GALT2 B3GALT4 B4GALT3 BABAM2 BANP BARHL1 BAZ1B BBOX1 BBS7 BBS9 BBX BCAR3 BCAT1 BCCIP BCL11A BCL11B BCO2 BCOR BET1L BHMT BICC1 BICD1 BIN3 BIRC2 BIRC7 BLM BLOC1S1 BLTP1 BLZF1 BMP1 BMP2K BMP7 BNC1 BOK BOLL BOP1 BORCS6 BPNT1 BPTF BRI3 BRSK1 BRWD1 BSX BTAF1 BTBD6 BZW2 C1GALT1 C1QTNF3 C1orf50 C1orf87 C2CD2 C2CD5 C2orf42 C8orf82 CA10 CA14 CA4 CAAP1 CABIN1 CACNA2D4 CACUL1 CADPS2 CALU CAMK1 CAMKK2 CAMKMT CAMTA2 CANT1 CAPN1 CAPN15 CAPN7 CARM1 CARNMT1 CARS1 CASK CASP6 CASP7 CBFB CBX1 CC2D1A CCDC12 CCDC124 CCDC154 CCDC174 CCDC186 CCDC25 CCDC28A CCDC40 CCDC47 CCDC92 CCNB1IP1 CCND1 CCNDBP1 CCT2 CCT8 CCZ1 CD109 CD180 CD209 CD2BP2 CD36 CDC123 CDC16 CDC23 CDC40 CDC45 CDH23 CDK14 CDK3 CDK5RAP2 CDK7 CDK9 CDKAL1 CDR2L CELF2 CENPF CENPK CENPV CEP131 CEP135 CEP152 CEP290 CEP43 CEP83 CEP97 CES5A CFAP298 CFAP418 CFAP44 CHAC1 CHAT CHIA CHMP2A CHMP6 CHORDC1 CHPF CHRD CHRNA7 CHRNA9 CHST1 CHST11 CHST13 CHST15 CHST9 CHTF8 CIB1 CIBAR1 CIC CIITA CILK1 CLEC16A CLEC17A CLEC19A CLEC2B CLEC4E CLEC6A CLIP1 CLOCK CLPTM1L CLSPN CLSTN2 CLYBL CMAS CMTM4 CMTR2 CNBP CNEP1R1 CNOT4 CNPY2 CNPY3 CNTN3 CNTNAP1 COG3 COG8 COL11A1 COL5A2 COLEC12 COMP COMTD1 COPA COPE COPS4 COPS8 COQ5 COQ6 COQ7 CORO1C COX7C CPD CPLANE2 CREBRF CRHR2 CRIPT CRLF3 CRYAA CRYAB CSNK2A2 CSRNP3 CTCF CTNNA1 CTNS CTRC CTSC CTSE CTSF CTTNBP2 CUBN CUL4A CUX1 CWC25 CWC27 CWF19L1 CYB5R3 CYB5R4 CYBRD1 CYP2B6 CYP2J2 CYP2W1 CYP3A4 CYP4V2 CZIB DAB2 DAB2IP DACH1 DALRD3 DAP DAPK1 DAW1 DCAF15 DCAF17 DCLK1 DCPH1 DCTD DCTN6 DDB1 DDB2 DDIT4L DDOST DDR2 DDRGK1 DDX1 DDX10 DDX27 DDX46 DDX47 DDX54 DDX56 DEAF1 DENND1A DENND5B DERL1 DGAT2 DGCR6 DGKI DHRS12 DHRS13 DHX16 DHX30 DHX38 DIAPH1 DIDO1 DIO3 DIPK2A DIXDC1 DLAT DLX1 DMAC2L DMTF1 DNA2 DNAAF19 DNAAF3 DNAAF6 DNAH10 DNAH12 DNAH5 DNAI1 DNAI2 DNAJC1 DNAJC16 DNAJC27 DNAJC3 DNAJC7 DNM1L DNM2 DNMT1 DOC2B DOCK2 DOCK6 DOCK9 DOHH DOK2 DOK3 DPF2 DPH1 DPY19L1 DR1 DRC8 DST DTD2 DTL DTNBP1 DTYMK DUS3L DUSP6 DVL3 DYNC1H1 DYNC1LI1 DYNC2I2 DYNLRB2 DYNLT1 EAF1 EBF2 EBNA1BP2 ECE2 EDC4 EDEM1 EED EEF1D EEF2 EGFLAM EGR1 EHBP1 EHMT1 EIF2AK4 EIF2B4 EIF2D EIF2S1 EIF2S2 EIF3H EIF4A2 EIF4G3 EIF5 ELAC2 ELAPOR2 ELF2 ELMO3 ELMOD1 ELOA ELOF1 ELP6 EMC2 EMC4 EMC6 EME1 EMX2 EN2 ENDOG ENDOU ENPEP ENPP1 ENPP3 ENPP7 ENSA ENTPD5 EPC1 EPN2 EPRS1 EPS8 ERCC2 ERCC6 ERGIC2 ERI2 ERI3 ERO1B ERP29 ESPN ESRP2 ETFA ETFBKMT ETS1 ETV7 EVI5L EXOC7 EXOSC5 F13A1 F9 FAAH2 FAM120A FAM193A FAM20A FAM20B FAM43A FANCD2 FANCI FANCL FARSB FASTKD2 FAT1 FAU FAXC FAXDC2 FBXL20 FBXL7 FBXO11 FBXO30 FBXO31 FBXO32 FBXO4 FBXO7 FBXO9 FBXW7 FCGBP FCN2 FECH FER1L6 FERRY3 FES FGFR1OP2 FGFRL1 FH FHDC1 FHIP2A FIBCD1 FIBP FICD FKBP5 FLI1 FLII FLOT1 FLVCR2 FN3KRP FOCAD FOXB1 FOXP4 FOXRED2 FPR2 FRMD4A FRRS1 FRZB FTH1 FTL FUCA1 FUNDC2 FUT1 FUT2 FUT4 FUT7 FUT8 FZR1 G2E3 GAB1 GABBR1 GABRA4 GABRD GABRP GABRQ GAL3ST1 GAL3ST2 GALK1 GALNT1 GALNT10 GALNT2 GALNT7 GALT GAPVD1 GARNL3 GAS1 GAS2L1 GBA1 GBA2 GBX2 GCC2 GCK GCSH GDA GDF15 GEMIN2 GFER GFI1B GFOD1 GGACT GGCX GHITM GIN1 GINS4 GLCE GLIS3 GLRA3 GLRX5 GLS GLUD1 GLYATL3 GLYR1 GMCL1 GNB5 GNL2 GNL3 GNPDA2 GOLGA4 GOSR1 GPAM GPAT4 GPD1 GPD2 GPN1 GPR161 GPX1 GPX2 GPX3 GPX7 GRID1 GRID2 GRIK1 GRIK5 GRIN1 GRIPAP1 GRK3 GRM1 GRPEL1 GSC GSS GSTK1 GSTM3 GTF2A1 GTF2B GTF2H2 GTF2H4 GTF2IRD2B GTF3C1 GTF3C3 GUCY1B1 GUCY2D GUF1 GUSB GVQW3 GXYLT2 GZF1 H1-0 H1-1 HAAO HACD3 HACL1 HACL2 HADHA HAGH HAL HAND2 HASPIN HAUS6 HBS1L HCCS HDAC7 HDDC2 HDLBP HEATR3 HEATR5B HEATR6 HEBP1 HEBP2 HFM1 HGS HIF1A HIPK1 HMCES HMCN1 HMGB1 HMGCS1 HNRNPLL HPD HPRT1 HS3ST5 HSCB HSD17B4 HSDL1 HSP90AB1 HSPA12A HSPA5 HSPG2 HTR1A IARS1 ICE2 ID2 IDH3A IDUA IFT122 IFT172 IFT74 IGF2R IGFBP7 IGFBPL1 IGHMBP2 IL16 ILRUN IMPDH2 ING1 ING3 INO80 INO80C INPP5E INPP5J INSC INSR INTS1 INTS13 INTS14 IPO5 IQCE IQSEC1 IRAK1BP1 IRS1 ISCU ISM1 IST1 ITGAV ITGB1 ITGBL1 ITIH4 ITIH6 ITM2B ITPA ITPR1 ITSN1 JAK2 JAKMIP3 JKAMP JMJD4 KALRN KANSL1 KARS1 KAT2B KATNB1 KCNAB2 KCNB1 KCNH7 KCNK1 KCNK18 KCNN2 KCNT2 KCP KCTD15 KCTD16 KCTD9 KDM2A KDM3B KDR KDSR KEAP1 KIAA0513 KIAA0930 KIDINS220 KIF11 KIF12 KIF22 KIF2A KIF3A KIF4A KIF5A KIRREL1 KLHDC3 KLHL3 KLK13 KLRF1 KMT2A KMT2D KPNA6 KPNA7 KPNB1 KXD1 KYAT3 L3MBTL3 LAMA2 LAMTOR4 LARP1B LARS1 LAS1L LBX1 LCA5 LDAH LDLR LHX1 LIG1 LIN54 LIN7C LINGO4 LINS1 LLGL1 LMBRD2 LMF2 LMLN LMNB1 LMO1 LOXL4 LRBA LRP6 LRP8 LRPAP1 LRRC20 LRRC40 LRRC45 LRRC4C LRRN1 LRSAM1 LSG1 LSM5 LY75 LYPLAL1 LZTS2 MACROH2A1 MALRD1 MALSU1 MAN2B1 MAN2C1 MANBA MAP1B MAP2K1 MAP2K3 MAP3K11 MAP3K4 MAPDA MAPK8IP1 MAPKAPK3 MARK1 MARS2 MASTL MAT1A MBD4 MBNL2 MCCC2 MCF2L2 MCM10 MCM3AP MCM4 MCM8 MDGA2 MDM4 ME1 MED1 MED16 MED24 MED25 MED30 MEF2C MEIS2 MELK MEN1 MEP1B MEPCE METAP1 METTL16 METTL22 METTL23 METTL6 MFGE8 MFNG MFRP MFSD11 MGME1 MGST3 MIB2 MICAL3 MICU1 MIEN1 MIF MINDY3 MINDY4B MINPP1 MITD1 MKKS MKLN1 MKS1 MLEC MLLT3 MMAB MMS19 MMS22L MND1 MOCOS MOCS2 MON1A MOSMO MOV10L1 MOXD1 MPC1 MPDZ MPRIP MRC1 MRM1 MRPL18 MRPL2 MRPL39 MRPL4 MRPL41 MRPL46 MRPL49 MRPL9 MRPS27 MRPS28 MRPS34 MRPS35 MRPS6 MRRF MSANTD3 MSH2 MSH4 MSH5 MSL3 MSRB2 MTA1 MTG1 MTHFD1 MTIF2 MTMR4 MTO1 MTR MTRES1 MTTP MUC5B MUL1 MVD MXI1 MYD88 MYO18B MYO19 MYO1H MYO3A MYO6 MYO9B NAA15 NACC1 NADSYN1 NAF1 NANS NAPG NAV2 NAXE NBL1 NCAM2 NCAPD3 NCAPG NCAPG2 NCBP1 NCBP3 NCKAP5 NCOA4 NCOA6 NCS1 NDEL1 NDFIP1 NDRG3 NDUFA5 NDUFA7 NDUFAF6 NDUFB7 NDUFB8 NDUFS2 NDUFS6 NEDD8 NEK1 NEK8 NELFB NELL1 NETO2 NEURL1B NFAT5 NFIL3 NFKB1 NFU1 NFXL1 NHLH1 NIM1K NIT2 NKAP NKX2-1 NKX2-2 NLRC4 NLRC5 NLRP12 NMT1 NOC3L NOLC1 NOMO1 NOP53 NOP9 NOTUM NOVA1 NPAS4 NPC1 NPHS1 NPM3 NPR2 NPRL3 NPTN NR1I3 NRARP NRDC NRF1 NSMAF NSMCE1 NSMCE3 NSUN2 NSUN5 NT5DC3 NTAN1 NTN1 NTNG2 NTPCR NTRK2 NUAK1 NUBP1 NUBP2 NUDC NUDCD2 NUDT14 NUDT17 NUDT5 NUDT9 NUP37 NUP43 NUP85 NWD2 NXF1 OAZ1 OGA OGFOD1 OLFML2B ONECUT2 OPN4 ORC1 ORC3 ORMDL3 OSBP OSBPL10 OSBPL1A OSBPL9 OSR1 OTOP3 OTUD3 OVCA2 P4HA2 PA2G4 PAAF1 PABIR2 PABPN1 PACS1 PAFAH1B2 PAH PAICS PALS1 PAQR3 PARP12 PARP3 PATL2 PAX3 PAX5 PBLD PBRM1 PBX1 PCBD2 PCID2 PCLAF PCNA PCNP PCSK1 PDCD2 PDCD6IP PDE12 PDE2A PDP1 PEDS1 PELO PEX14 PEX19 PEX3 PEX5L PFDN5 PFDN6 PFKFB2 PFKL PGAP1 PGAP3 PGAP4 PGBD4 PGGT1B PGS1 PHAX PHF19 PHKB PHKG1 PHLDB1 PHLPP2 PHRF1 PHYH PHYKPL PI15 PI4KB PIAS1 PIGF PIK3AP1 PIK3R3 PINK1 PIPOX PITPNB PIWIL2 PKM PKN2 PKNOX2 PLA2G15 PLA2G1B PLA2G7 PLAG1 PLD6 PLEKHA5 PLEKHG4 PLEKHG5 PLGRKT PLIN2 PLK1 PLOD1 PLPBP PLPP3 PNISR POFUT2 POGLUT2 POLA2 POLB POLDIP2 POLE3 POLH POLK POLR1A POLR1C POLR1H POLR2A POLR3C POLR3F POLR3H POMGNT1 POMK POPDC3 POR POSTN POU4F2 PPID PPIG PPIP5K2 PPP1R10 PPP1R12B PPP1R16B PPP1R21 PPP1R8 PPP1R9A PPP2CB PPP2R1B PPP2R3A PPP2R3C PPP4R1 PPP4R3B PQBP1 PRC1 PRDM13 PRDM9 PRKAR2B PRKD1 PRKDC PRKRIP1 PRLHR PRMT8 PRODH PRPF3 PRPF8 PRSS2 PRSS21 PRTG PSMA4 PSMB3 PSMC3 PSMD11 PSMD5 PSME4 PSMG2 PSPC1 PTBP2 PTCH1 PTCHD3 PTGR1 PTPN12 PTPN14 PTPRD PTPRZ1 PTX4 PUDP PUS10 PUS3 PXDNL PXK PYROXD2 RAB11A RAB14 RAB1A RAB33B RAB34 RAB3IL1 RAB4A RAB5IF RAB8B RABEP1 RABGGTB RABL2B RABL3 RABL6 RAD51B RALGAPB RALGPS2 RAN RANBP1 RAP1A RAPGEF2 RARA RARS1 RASEF RASGEF1C RASGRF1 RASL11B RB1CC1 RBBP8 RBFOX2 RBM41 RBM45 RBM4B RBMX2 RBPMS2 RBX1 RDH14 RDX RECK REL RELN REM1 RER1 REV3L REX1BD REXO4 RGN RHBDL2 RHBDL3 RHCG RHOBTB1 RHOU RHPN2 RICTOR RILPL1 RIOK2 RNF121 RNF13 RNF14 RNF144A RNF145 RNF146 RNF19B RNF31 RNF41 RNMT ROCK2 RORB RP2 RPA2 RPE RPE65 RPGRIP1L RPL12 RPL24 RPL27 RPL35 RPL35A RPLP1 RPP14 RPS13 RPS19 RPS2 RPS6 RPS6KA5 RPTOR RRAGB RRAGD RRAS2 RREB1 RRH RRP8 RSF1 RSL1D1 RSRC1 RTF1 RUBCNL RUSF1 SACM1L SAMD8 SAMM50 SAR1A SARDH SART3 SASH1 SCAI SCAMP2 SCAP SCARB2 SCCPDH SCLT1 SCLY SCPEP1 SCRN2 SCUBE3 SDHD SDR16C5 SDR39U1 SDR42E1 SEC14L2 SEC16A SEC22B SEC61B SEC62 SELENOF SELENOI SELENON SELP SEPTIN4 SEPTIN7 SERBP1 SERPINB1 SERPINB12 SERPINB3 SF3B5 SFRP5 SFXN1 SGCG SGK1 SGPL1 SH2D4B SH3BP5L SH3GLB1 SHH SHOC1 SI SIAH2 SIDT2 SIGIRR SIK3 SIL1 SINHCAF SIRT1 SIRT3 SIX2 SKIC2 SKIC3 SKP2 SLC12A8 SLC17A6 SLC1A1 SLC20A2 SLC22A14 SLC22A15 SLC22A3 SLC22A7 SLC23A2 SLC25A1 SLC25A10 SLC25A17 SLC25A25 SLC25A30 SLC25A35 SLC25A51 SLC26A11 SLC26A2 SLC29A1 SLC2A4 SLC2A8 SLC31A1 SLC33A2 SLC35B1 SLC35B4 SLC35C1 SLC35D3 SLC35E1 SLC35F6 SLC35G1 SLC37A2 SLC38A11 SLC38A12 SLC38A7 SLC38A9 SLC39A1 SLC39A6 SLC40A1 SLC44A1 SLC49A3 SLC49A4 SLC4A11 SLC5A3 SLC5A8 SLC66A2 SLC66A3 SLC6A14 SLC6A19 SLC6A2 SLC6A7 SLC75A1 SLC7A6 SLC8A3 SLIT2 SLTM SMAD2 SMAD7 SMARCA5 SMARCAL1 SMARCB1 SMC2 SMC5 SMC6 SMG9 SMNDC1 SMO SMPD4 SMPDL3B SMTN SMU1 SMURF2 SMYD3 SNAI2 SNED1 SNRNP200 SNRNP48 SNRPD1 SNUPN SNX21 SNX27 SNX9 SOD1 SOD2 SORBS1 SORL1 SOX2 SOX4 SP5 SPAG9 SPART SPAST SPATA1 SPATA20 SPDEF SPG7 SPHK1 SPIRE2 SPOCK3 SPON1 SPON2 SPOPL SPR SPRTN SRCIN1 SRD5A1 SREK1IP1 SRRM2 SRSF2 SRSF6 SRSF7 SSB ST14 STAG2 STAMBPL1 STEAP3 STEAP4 STK11IP STK16 STK36 STK38 STOM STOX1 STS STT3A STT3B STX18 STXBP5 STYX SUCO SULT1C3 SUMF1 SUPT16H SV2A SVEP1 SVIL SVIP SYAP1 SYCP1 SYMPK SYNE2 SYT10 SYT15 SYT17 SYT2 SYVN1 TAB1 TAB2 TAF10 TAF12 TAF1B TAF5 TAF6 TAF7 TAF8 TAMM41 TAT TATDN2 TBC1D14 TBC1D20 TBC1D23 TBC1D24 TBC1D30 TBC1D31 TBCA TBCC TBPL1 TCEANC2 TCERG1 TCF7L2 TDRD1 TDRD6 TDRD9 TDRKH TEAD4 TEKT4 TENM2 TESK2 TEX2 TGFBI TGIF2LX THOC3 THOP1 THSD4 TIGAR TIGD1 TIMCC TIMM9 TINAGL1 TIPIN TJP2 TM2D1 TM2D2 TMC3 TMED2 TMED4 TMEM131 TMEM17 TMEM170B TMEM234 TMEM258 TMEM38B TMEM39A TMEM43 TMEM62 TMEM65 TMEM87A TMPRSS12 TMPRSS6 TMTC2 TMTC3 TNC TNKS2 TNNI1 TNPO1 TOB1 TOLLIP TOP2B TOP3B TOPORS TOR1A TP53BP1 TP53RK TP63 TPI1 TPP2 TPPP TPR TPRA1 TPX2 TRAM1 TRAP1 TRAPPC10 TRAPPC6B TRHR TRIM2 TRIM22 TRIM23 TRIM24 TRIM72 TRIO TRIQK TRIT1 TRMO TRMT1 TRMT1L TRPA1 TRPC4AP TRPM7 TSC22D2 TSHR TSNAX TSPAN6 TSPAN7 TSPO TSPOAP1 TTC27 TTC28 TTC3 TTC36 TTLL1 TTLL5 TUBA3D TUBA3E TUBB4B TUBGCP6 TULP4 TUSC3 TUT4 TWF1 TXLNB TXNDC5 TXNRD1 TYRP1 U2AF1 UBA1 UBAC1 UBC UBE2B UBE2E3 UBE2G2 UBE2I UBE3D UBE4A UBL4A UBR4 UBTD2 UBTF UFD1 UGGT1 UGP2 UGT2A1 UGT2B4 UHRF2 UMPS UNC13D UNC79 UNC80 UPP1 URB2 URI1 USO1 USP14 USP2 USP30 USP31 USP48 USP54 USP8 UTP14A UTP25 UTP4 VAC14 VAMP7 VANGL1 VDAC2 VEGFA VILL VMO1 VPS11 VPS13B VPS26C VPS28 VPS29 VPS4A VPS51 VPS54 VSX2 VTI1A VTI1B VWA5A VWA7 VWA8 VWF WARS2 WASF1 WASHC4 WASHC5 WBP2 WDFY3 WDR12 WDR4 WDR47 WDR55 WDR59 WDR7 WDR81 WDR91 WDTC1 WFDC2 WNT4 WRN WSCD1 WWC1 XDH XKR6 XKR7 XKR8 XPNPEP2 XPNPEP3 XPO6 XPR1 XRCC6 XRN1 XRN2 XXYLT1 XYLB YAP1 YKT6 YLPM1 YPEL2 ZBTB8A ZBTB8B ZC2HC1A ZC3H10 ZC3H11A ZC3H13 ZC3H14 ZC3H15 ZC3HAV1 ZCCHC24 ZCWPW1 ZDHHC2 ZER1 ZFAT ZFP36L1 ZFP36L2 ZFP64 ZFX ZFYVE1 ZFYVE9 ZIC2 ZMIZ1 ZNF174 ZNF219 ZNF236 ZNF296 ZNF335 ZNF362 ZNF367 ZNF462 ZNF474 ZNF511 ZNF516 ZNF536 ZNF618 ZNF687 ZNF691 ZNF711 ZNF830 ZNF839 ZNF875 ZNFX1 ZRANB2 ZSWIM6 ZSWIM7 ZUP1 ZWILCH

Column: EVA-19-e70312-s015.xlsx-RH-Preferred_name
Genes (34): ANKRD6 CWC22 DOCK3 DPF2 DPH1 EMC4 FUT2 GATA3 GINS3 GPR161 HYKK IGF2BP3 JAZF1 KAT8 MAPKAPK2 MED13L NASP PAN3 PCNP PDZD2 PLEKHG4 PPP2R1B PRDM1 PRKAB2 PURA RAPGEF2 SLC25A27 SLCO5A1 SMARCAD1 TAB1 TMEM94 TTC5 WBP2 ZNF84

Column: EVA-19-e70312-s015.xlsx-BMK-Preferred_name
Genes (15): ASH1L CA10 DOCK3 EMC6 ITGAV MAST4 MCM2 PARP12 PDZRN4 RASSF2 RBMS2 SHPRH TAB2 TMEM94 TRPC1

Column: EVA-19-e70312-s015.xlsx-KH-Preferred_name
Genes (33): ADCY1 AKIRIN2 ALG14 ALG5 ALPL ANKS3 BEST3 CACUL1 CASK CCNG2 ELMO3 EPC1 EXOC3 FBXO11 FKBP5 GINS3 GRXCR1 HHIP LIN9 MELTF MMEL1 NAT10 PARP3 PDZRN4 PLAGL1 PPP2R3A RHOBTB1 RPRD1A SLC25A26 SREK1IP1 TDRD6 VIPAS39 ZMYND8

Column: EVA-19-e70312-s015.xlsx-TA-Preferred_name
Genes (59): ABCC2 AGXT AMY2A ATXN3 BLTP1 CDK9 CES5A COPA COPS4 CYB5R3 DDX10 DPH1 EDC4 EEF1D EMC4 EMC6 ENDOU EPC1 FAM193A GARNL3 GOLGA4 GPAM GSS HEATR5B HEBP2 HIPK1 HSPA12A IQSEC1 ITGBL1 KATNB1 KIDINS220 LIN54 LMLN MIF MMAB MMS22L PDP1 PGAP1 POPDC3 RHOBTB1 RILPL1 RP2 RRAGB RRAGD RTF1 RUSF1 SGPL1 SLC49A4 SPR SRSF6 STYX SYAP1 TAB2 TJP2 TTC27 TUSC3 UBAC1 VTI1A ZNF691

Column: EVA-19-e70312-s015.xlsx-SIS-Preferred_name
Genes (19): CSRNP3 FAHD1 GCSH GIGYF1 HERC1 HINT2 IFT172 IPO7 KCP PHOX2B PNLIP POLRMT PRDM9 RHOBTB1 RNF181 TBCE TSHZ3 UBLCP1 USP8

Column: EVA-19-e70312-s015.xlsx-CP-Preferred_name
Genes (37): ACSBG1 B3GALT1 C8orf82 CES5A CHMP1A COPA E2F8 EHMT1 EMC6 EVX1 FUCA1 GCSH GINS3 HERC1 IQGAP3 KATNB1 NKX6-1 NR1H3 PDCD2 SERPINB11 SERPINB12 SERPINB6 SHMT2 SLC2A4RG SMNDC1 SSB STEAP3 TAB2 TAF12 TBC1D8B TMPRSS6 VPS26B VPS54 WASHC3 XRCC1 ZNF362 ZNRF2
